Paper: PMC11979000
Source: Rummagene, which extracts columns of genes from supplementary tables. Genes are given as human symbols even where the study used another organism, and not in the table's order.

Column: 41392_2025_2202_MOESM3_ESM.xlsx-Significant_pathways-Unnamed_5
Genes (38): NRAS GCLM BCL2L1 SOS1 CASP9 NQO2 PRKCZ STAT3 DNAJA1 AKT1 NFKB1 POLA1 CHEK2 ATR CUL3 CAT DNAJB5 ACTG1 NCOA2 PBX1 PIK3C3 IL1RAP ALDH9A1 RAP1B FOS NFKBIA JUNB TGM2 REL JAK1 MAFG MGST1 STIP1 SMURF2 PIK3R4 INHBA IRAK4 SMAD5

Column: 41392_2025_2202_MOESM3_ESM.xlsx-Significant_pathways-Unnamed_10
Genes (36): TOMM34 CASP9 NDUFS4 MT-ND3 MGST1 APOB LPL RHOT2 ITPR1 AIFM1 MCU ATP1A3 CAPN11 ITPR2 DLD UQCR10 HSF1 REL PIK3R4 MFN2 CREBBP CACNB3 ABCG8 CAPN2 PLTP NDUFS1 NDUFA7 A1BG IL1RAP C9 OGDH PIK3C3 GCLM MT-CO1 FBXW7 NFKB1

Column: 41392_2025_2202_MOESM3_ESM.xlsx-TOX-disease_function_genes-Unnamed_0
Genes (55): GMDS ABHD6 BRAP IFNAR1 NFKB1 STUB1 ELOVL6 TLCD1 BCL2L1 LEPROT PTPRJ IRAK4 RNF43 CBLB TSBP1 TRAF3 NAGLU DDX17 SRSF2 LRP6 IL2RG TCF4 LPL POLA1 TECR PI4KA NRAS APOB CBL IFNAR2 GABBR2 PBX1 LGALS1 C5 IL17RA ABCB11 NOTCH1 ADAM10 CSMD1 HSF1 AIM2 CLEC4G MFN2 LAT FDPS GABRQ ACOT1 LAPTM5 KAZN PNPLA3 AGK CFB STAT3 IMPDH2 PHLDA1

Column: 41392_2025_2202_MOESM3_ESM.xlsx-TOX-disease_function_genes-Unnamed_5
Genes (32): PPP1R10 PNPLA3 CAT MFN2 ACOT1 TLCD1 PHLDA1 DOCK7 LPL KAZN RNF43 ZMIZ1 LRP6 CHEK2 GABRQ TCF4 COMMD1 SEL1L3 APOB ACLY DGAT1 SREBF1 LEPROT FDPS PWWP3A RCAN1 CPT1A HSF1 GATAD2A ELOVL6 AGK SKIC2

Column: 41392_2025_2202_MOESM4_ESM.xlsx-Significant_pathways_AKAP12_OE-Inflammatory_network
Genes (34): GNAS ITGB3 DCAF1 SLC1A5 SH3KBP1 LCK TRIM13 MCU PTPN7 NCKAP1L FOSL2 RAPGEF3 LPL SMAD7 PER2 CCNC TRPV2 CLEC4E VWF DOCK11 IL18R1 SMARCA4 DMD CLEC4D PGLYRP1 MYO1F TRPM2 TRIM37 INPP5D CSF3R NUPR1 SOAT1 CD200 SFTPD

Column: 41392_2025_2202_MOESM4_ESM.xlsx-Significant_pathways_AKAP12_OE-MASLD_network
Genes (30): GLIS3 CLEC4E SMAD7 PAK1 HS6ST1 INPP5D ARHGAP31 VWF NQO1 TGIF1 GAB1 SMARCA4 MCU SOAT1 LPL TNNT2 CSF3R DMD FOSL2 MTHFD2 ENTPD1 ITGB3 IL18R1 PFKP TMEM67 RASSF2 GNAS LCK PDE4A SFTPD

Column: 41392_2025_2202_MOESM4_ESM.xlsx-Significant_pathways_PKABD_CR-Inflammatory_network
Genes (28): PDPN NUPR1 CLEC4D IGFBP6 TRPM2 CD274 TIMP1 CCL24 IL18R1 SIGLEC1 FPR2 GPR65 THBS1 SAMHD1 CDKN1A TRIM13 CGAS HCK IL18RAP AURKA PGLYRP1 LY86 DRAM1 BMAL1 CLEC4E MLKL HIP1 LTB4R

Column: 41392_2025_2202_MOESM4_ESM.xlsx-Significant_pathways_PKABD_CR-MASLD_network
Genes (15): SPIB GPR65 IL18R1 MLKL HCK TMEM67 AURKA THBS1 CDKN1A CLEC4E TIMP1 CD274 CCL24 LTB4R HK2
